Source: Rummagene, which extracts columns of genes from supplementary tables. Genes are given as human symbols even where the study used another organism, and not in the table's order.

Genes (84): PRDM4, STAT5A, TBX21, HOXD13, PLAGL1, BCOR, CEBPE, HDAC7, FOXP2, RELA, ONECUT1, JUN, IRF3, ZBED1, ZNF219, ZFPM2, SALL4, ZNF143, TTF1, MYF6, MYOD1, HOXB9, ZNF263, TBX5, MYOCD, HOXB2, SRF, MYOG, LYL1, CEBPA, NR3C1, FOXF1, MEIS2, THRB, IRF1, ATF2, PROX1, SPIC, POU4F1, KLF13, ELK3, TOX3, NFKB2, MYF5, EP300, MEF2C, GATA5, HSF1, HR, NKX3-1, STAT1, SOX9, HOXC6, SRSF2, SALL1, CEBPG, ETV5, NEUROG3, STAT3, HIF1A, HDAC9, APEX1, NCOA2, RELB, NFKB1, REL, TBP, HOXA2, DLX5, SPI1, HDAC5, MYT1, ZBTB18, GATA4, CXXC1, DLX2, GLI1, MYC, TBX6, BRD4, KLF7, SOX10, CTNNB1, PGR
Column: 41523_2025_Article_787.nxml-Table_1-TF

Paper: PMC12246117
